Paper: PMC12446539 (part 3 of 3)
Gene lists read by software from the paper's tables and supplementary files (Rummagene). Names were converted to human gene symbols, whatever the organism studied; row order is not kept.

Column: mmc7.xlsx-All-NDNB1; mmc14.xls-NDNB1_0_05-Unnamed_16
Genes (32): SLC38A2 PAQR7 TJP3 AGR2 CKS2 RARRES1 SRRD DNAH2 MUC5B PPP1R35 CRABP2 ERC2 ASNSD1 AAAS FANCG TEDC1 CLU ANAPC15 CLIC3 UBE2T CDK1 SLC7A11 PCLAF ELMO1 DNAJB1 CCNB2 CACNB3 HPS3 SPATA7 CAPS CRYAB LY6D

Column: mmc7.xlsx-All-NDNB1_1; mmc14.xls-NDNB1_0_05-Unnamed_23
Genes (698): MYO9A SMARCD1 NDUFB8 TSPO NGFR LITAF ELP3 AVL9 HERC6 SMCR8 NOL9 RTL8B MED13L TTC28 RNF220 RPL15 UFSP2 AHCTF1 BRAF DCTN5 MND1 FADS2 NRG1 SPNS1 PXMP2 BLOC1S6 TRAPPC12 MAU2 NOPCHAP1 PTS SLC25A6 LIMD2 WASF3 GPATCH2 RHBDD2 DLG2 DOLPP1 TIMM17A MANBAL AZGP1 DCP2 SNAP23 ZNF346 CUX2 PCDH7 ASXL2 POU2F3 CYB561D2 CDK5 SERPINB12 ARHGEF17 IREB2 WASF1 PGGT1B ITPRIP LLGL1 NBEAL2 NRP2 POTEI CDK1 RNF19A NCAPG2 CZIB WNK3 MBD2 ARHGAP32 THTPA GALT LIN9 KCNQ5 TSPAN4 CARD6 CKS1B MALSU1 ITPKC HSPA1L RND3 CST4 RNF113A SYF2 PPIC ISOC2 C6orf47 COL4A1 CCDC85B CBX4 EIF1AD TNIK SNX12 ARMC8 ZNF804A PLEKHA3 DCP1B ZBTB33 MKRN1 GON7 SMG9 UQCRB HSPA8 ALG13 NAT14 RHOF ZFAND1 FARP2 OAS2 IGFBP4 NRDE2 NAGLU TMPPE CANT1 ACBD5 CHST11 RNF126 FER TAPT1 PTPRS TOR2A COX7C SIRT6 TYW5 FDX2 RBMS3 UBL3 JMY TBC1D2B GLIPR2 MEAF6 USP3 VMP1 AMACR GMFG CACTIN DPH3 BICC1 BCKDHA AIMP1 RPS6KB2 POLK CHKB PLEK2 FBXW8 ZCRB1 ATF2 HDGFL3 SLC29A2 NUAK1 INTS6 NDUFC2 F9 ARIH2 RAB1A SHQ1 ABHD5 GPS2 TNRC6A KRT10 HSD17B8 SIAH1 LRRC42 ABHD17B SEZ6L2 GULP1 KRT15 SGCB METTL5 UBOX5 ZNF106 YPEL5 RILPL2 GLOD4 ACTG1 ARL4C TRAPPC4 COMMD8 TSC2 PLXND1 TMEM205 METTL13 CYBA BBS7 BMPR1A HAUS7 SNX19 ERBB2 MAP3K11 AMFR RAB13 HM13 RABGGTB SENP5 KRT81 DOCK1 SH3RF1 DAXX SKA1 ANAPC2 PHF10 BMI1 POLRMT SCML2 HSPA2 DNAJB5 SMAP1 MLST8 LXN ATP5IF1 ZNRF2 DDHD1 ZFP36L2 OMA1 SECISBP2 DENND11 IFITM3 NLRP1 NECAB3 SCLT1 ALDOC CLIC1 CAPN15 IFT57 LPCAT4 GHDC AKR1B15 MB21D2 VWA1 SLC35A2 GTF3C1 DHX40 MED7 PIMREG MCM3AP RPS2 ZMYND8 UBE2L3 PRKCI TTF1 PEX6 SNAP47 WWP1 EBAG9 RPL22L1 CHD3 DPH1 FAS MTFP1 LSM14A ACTBL2 MAN2C1 INTS8 KCTD14 SAPCD2 ZFYVE28 ABCD1 SNTB1 ADGRG6 C2CD3 CLDN3 RAB3IL1 NUDT2 RPL7L1 MAX MUC1 DNAJB4 ATP6V0A4 OSMR MIMS2 FPGT HES1 INPP5K DYNLT3 TMEM259 TCF12 FADS1 AKTIP IFT56 ATP2B3 BMPR2 CDR2 CKAP2L ORMDL2 RPL29 RPA3 UQCR10 ANTXR1 RNF10 SLC25A44 SH3RF3 PLD1 SMYD5 GSTP1 SUPT20H C2orf69 TEX2 LRCH3 NPRL3 COQ8B PTGR3 PIK3CA RBM23 GPRIN1 MYD88 YAE1 HLA-G CCDC90B PNMA1 CLPTM1 SFXN4 AASDHPPT UBQLN4 COIL L3MBTL3 CHPF2 MRPL12 ITPR2 DHRSX PTK2B MED9 PPP1R35 SLC25A4 TNFRSF10A TMEM223 HSDL1 ADGRG1 ANTKMT CRIPT FIBP TBK1 PHC3 MRI1 LAMTOR3 USP20 KRT17 ANAPC1 WDR46 RFK AGMAT ANXA10 HTD2 STRADA DCAF10 CDC42SE1 C5orf15 ESRRA PTPRU FAM53C RHOD GRAMD4 ARFGEF3 VIRMA HMGXB4 BICRA PTAR1 MCC SRPX TIMP1 SKIC3 EBP PRXL2C TNK1 OSBPL7 LIMS2 FAT3 CD320 NAA38 FAM193A ANKIB1 PIAS2 SRF YIPF3 TIMP3 RAB6B DXO PCNX3 DYNLT2B SMPD1 CAMLG PIP BTBD9 BCL7B USP9Y PLEKHA1 KRT14 ACD ZFR SLC7A6 COX6B1 EAF1 RING1 SNIP1 EEF1A2 TCEAL1 RPLP1 LYRM7 NTAQ1 F2R INO80C SLC26A6 SEMA3C WDR26 ZHX1 FRAS1 MGA NHLRC3 CHFR CIZ1 WDR36 CDC42SE2 DERL1 MRPS18C WRAP53 TTC9C DENND4A TANGO6 SUOX PRKCH YJU2 SNX14 PLCG2 TSPAN15 FITM2 BAP1 SLTM TBPL1 SNAPC4 TPMT MAML2 NFIC PEX13 GTF2E2 SLC39A11 NAA80 C7 LPIN1 ALKBH8 IGF2 GEMIN8 GPR180 GLMP SEC22A ZMIZ2 RPP30 RRP7A NOC4L DGAT1 PCBP3 CCNK HMMR FAM117B TOMM22 SNRNP27 CST1 TPCN1 MRPL35 RCL1 INTS2 URB2 TUBB3 GATB NABP2 MPHOSPH6 SRSF8 JADE3 BORCS6 MACROH2A1 CCDC97 ZER1 SKI TBCK ZNF579 PAIP2 CEP164 IQCB1 PRKACA PHF21A NPM3 CENPB COMMD5 LRP8 RCHY1 TAF5 AGPAT2 ACTA1 TNK2 EPHB4 DDX60L TNFRSF12A CCDC14 KMT2B ZNF326 PSMD14 PABPC1L GFER MEX3D HERC4 LMBRD1 SCAMP1 SVBP RLIG1 ACTR8 IFRD2 CUEDC1 PTEN SLC41A3 NDUFA3 NFATC2 HDAC8 TAF2 PRR14L SMG5 MED31 ITFG1 FAM162A S100A4 SATB2 CDC45 RAB33B BEND3 SDHAF2 MMADHC PRR5L DDX47 FAM89A TAF10 UNK TRMT61A EVI2B VHL RUBCN TDP1 STARD4 ARNT APTX RAB2B CAPNS2 CCDC59 MEN1 GPN2 LGALSL TEAD1 AP1AR VIPAS39 NOTCH1 PLEKHF1 SLC25A30 RIMOC1 ORAI1 ATF6 CYTH1 NADK MAPKAP1 SAV1 PAXIP1 CCNL2 HBB RAD9A FAM168A GINS2 PPP4C PCGF6 CSNK1G2 USP22 PHYH GPR107 RAB5IF NACC2 KIF18A PLCL2 MYO10 NARF FER1L5 RNF121 KRT20 TLR3 PDCD5 TNRC6C CTSL UMAD1 SASH1 WDR75 SLU7 TPI1 TPD52L1 RPAIN GDE1 CPA4 LPCAT3 FBXO3 HPS5 UNC93B1 MFSD8 ARL2BP MCUB DSN1 UNC50 BPHL ZNF609 FBXO42 CAMSAP3 GCLM MFSD6 ACVR1 SLC37A4 RMP24 TFAP4 PRPF39 C6orf120 CCNY R3HDM4 NAA40 LBR RNF135 BTBD2 PHLDA2 NUBPL CA12 TMEM87B MED21 BACE2 EPB41L5 KRAS HLA-DMB MRPL33 PSRC1 POLH TBC1D20 NHS IDH3G CNEP1R1 LRRK1 SENP8 MCUR1 TTC12 DNLZ ROR1 SCOC OBI1 ARMC10 SAYSD1 FAM8A1 NR2C2 NQO1 ARHGAP23 IQGAP2 SCRN2 ZNHIT2 PAN3 CYP4V2 USP38 RELL1 RPL18 COX5B MCRS1 PREPL ATG4B ATF7 MRPL16 EVI2A TGFBR1 FBXW9 ANKRD39 PACS2 FOSL2 APOA1 POSTN ANTXR2 THNSL1 NHEJ1 PLEKHS1 ATP1A3 SAMD9 S100A9 KATNA1 BCKDK CRTC2 HENMT1 CISD3 FMC1 AP4S1 SPATA33 RAD54L2 AHDC1 KCTD2 MECOM KAT8 LAGE3 BNIP3 PDCD6 ANGPT2 SLC35F6 PINX1 SEH1L DDIT4 ARPC5 PPP1R14B MTMR3 MBOAT2 GLCCI1 LMBR1

Column: mmc7.xlsx-All-NDNB1_2; mmc14.xls-NDNB1_0_05-Unnamed_30
Genes (18): PDCD11 C5orf15 CYTH2 CWC25 NCOA1 TAF9 TOMM22 APC RANBP6 H2AC21 USP1 HERC4 IRF3 JMJD1C TPM2 CNIH4 CARD10 HIBADH

Column: mmc7.xlsx-10A_Both-NDNB1; mmc7.xlsx-10A_Both-NDNB1182
Genes (23): CCNB2 CDK1 PPP1R35 CRYAB UBE2T CKS2 PAQR7 CLIC3 ANAPC15 SRRD LY6D HPS3 SLC7A11 FANCG CAPS PCLAF CLU TEDC1 RARRES1 AAAS TJP3 CRABP2 AGR2

Column: mmc7.xlsx-10A_Both-Unnamed_18
Genes (20): CRABP2 PCLAF CCNB2 LY6D TEDC1 UBE2T PAQR7 CLU ANAPC15 SRRD CAPS TJP3 CRYAB RARRES1 AGR2 CDK1 CLIC3 AAAS PPP1R35 FANCG

Column: mmc7.xlsx-231_Both-NDNB1; mmc7.xlsx-231_Both-NDNB1182
Genes (87): CNEP1R1 SRSF8 SIAH1 ATP6V0A4 ITPR2 EEF1A2 HSPA2 LYRM7 CTSL PDCD5 ARPC5 RPL18 MCC RAB1A ANTKMT HENMT1 ALG13 YIPF3 DCP1B RPA3 UNC50 BCKDHA HBB AHCTF1 HMMR CLIC1 PLEK2 CDK1 KRT81 DNAJB4 ACTBL2 SNRNP27 EBP TUBB3 DHRSX CLDN3 VIRMA GLMP ZNF106 GMFG ANKRD39 RING1 LRRC42 TNK1 HERC4 USP22 ACTA1 RPL7L1 TRAPPC4 PABPC1L POTEI ATP2B3 RBM23 MYO10 PTS CZIB TBC1D2B COX5B HM13 AIMP1 AKR1B15 POSTN CCDC85B HSPA1L SH3RF3 FAM53C S100A4 RPL15 ARMC10 ADGRG6 NECAB3 GTF3C1 ANXA10 ATP1A3 UBE2L3 KRAS TTC28 RHOD MBOAT2 PNMA1 BPHL SEC22A SRF EVI2A HSPA8 GSTP1 CUX2

Column: mmc7.xlsx-231_Both-Unnamed_18
Genes (19): ACTA1 EVI2A PLEK2 ATP1A3 SIAH1 ACTBL2 HBB RBM23 AKR1B15 ANTKMT LRRC42 TNK1 HENMT1 EBP SH3RF3 GLMP ANXA10 TTC28 CCDC85B

Column: mmc7.xlsx-NDNB1182_TNBC-NDNB1182; mmc7.xlsx-NDNB1182_TNBC-NDNB1182_1; mmc7.xlsx-NDNB1182_TNBC-Unnamed_18
Genes (10): HSPB1 LRRC42 DNAJB4 HERC4 AIMP1 UNC50 HSPA8 HSPA1L MINK1 CZIB

Column: mmc14.xls-NDNB1_all-Unnamed_23
Genes (613): ULK1 ITGA2 BBX TYMS TP53RK MUL1 CAMK4 APOB HBB KDM4B CUL1 EIF4EBP1 KPNA5 CDK13 RAPH1 CLK3 PDF FKBP8 LGALS3BP STIP1 NUAK1 FOXP1 ACTN1 DDX24 AKT1 MAP3K1 FANCA MDH1 TARDBP HSPA9 BMS1 PLK1 FBXO11 MB ASB6 DAP3 TTN BRAF DICER1 GLB1 PRKCZ NQO2 TLR4 TRIM47 GRB7 PRKAA1 STK38 AHSG DDX5 TOMM34 SPAG1 PPP5C MAP4K2 NGRN RETSAT NOTCH3 UBA52 SUGT1 ZNF484 CDK2 RPS6KA3 TXNRD1 PRPF19 PI4K2A ASAP3 KLHL12 RCSD1 FOXC1 STK33 AXIN1 FGFR1 TTC1 KCMF1 NANS AARSD1 PAK6 BCL2L1 STARD13 STK36 LYN SCAP CNOT12 PSAT1 RNF19A TADA1 PRKD2 TGS1 RAD50 IDH1 PKN2 NAA10 WTAP CD74 FBXL8 HMGCL HIF1AN PIKFYVE MYO1F CTNNB1 SF3B3 GABARAPL2 CNPY4 DROSHA FZD7 GNAI2 CDK4 PFAS DNAJC7 FGFRL1 FBXO30 AKT2 FBXO6 FOXK2 MYLK MAP3K5 EGFR GAN CLK2 TRIM36 PRKX CUL5 TRIM65 RSL24D1 LMNA FASTKD4 IRF3 FGFR1OP2 CDK7 NR1H2 PPAT HDAC6 TGFBR1 NFATC3 NEK9 EP400 DTYMK WWP1 PREB ANP32B LATS1 CAMKK2 CUL4A UNC45A SIRT1 PGGT1B FGF2 YES1 LTBP1 PSMB5 FKBPL SYF2 ERBB2 DISP2 PRKD3 RPS3A ARHGAP1 CD320 SUSD2 LY75 HIF1A MAFG PTK2B ABCC1 FERMT2 ANKMY2 FLNA KBTBD6 KDM1A TNFAIP3 CFLAR PAFAH1B1 CDK11B CHUK DDR2 ZBTB7A IPO4 SLC33A1 SVIP PKN1 MAP3K3 STAT1 MAPT LDHA RUVBL2 CPEB3 MTA1 RAB3A NASP MAPK14 SP1 TAB2 TIMP2 ADPRS TES SLFN11 EPHA4 BSG HDAC1 SLC12A2 ACTB CDK9 HSPH1 ERBB3 TCF25 NUF2 IRS2 EPHA1 PLCG2 HERC4 CTNNAL1 SNRNP200 STK32C SRPK1 KLHDC4 PRCP MINK1 KSR1 TPM3 CDC37L1 NFAT5 YWHAB SMURF1 RNGTT MAP3K2 ZBTB11 POGK YWHAZ CSNK1A1 HSF1 BCL3 TCP1 EIF2AK2 RANBP9 CARM1 PARG ZC3H7B GRK2 SPRYD7 LMTK2 GPN1 ARRB2 BPHL C9 GNG12 EEF2 EPHB4 MAP2K1 APEX2 BIRC6 BTG1 RYBP PUS7 KLHL22 RPS6 ITIH4 RFWD3 RPL7 TRIM2 FBXL15 PXN HMGA1 NOTCH1 CLU URI1 PGK1 NUMA1 RPS6KC1 RESF1 NVL STAT3 INSR CDK5 BRD4 BMPR1A IST1 PSIP1 JAK1 TSC2 ISYNA1 ALOX15B GTF2I ROR1 LARP4B ENC1 HMOX2 RPSA MYH9 CDK18 MAP2K7 LBR GRB2 KIAA0232 NUP62 KAT5 ITGB2 HP1BP3 AXL MEPCE PDIA6 ASL FBXO9 ARMC5 FBXW5 FBXW2 FKBP4 KIRREL2 CAMK2G STAT2 PRKCA IKBKB PTK2 BLM KBTBD4 FBXO38 AURKB ZBED1 CACYBP ANLN NFIC TFDP1 CPEB2 TRADD KHDRBS2 NMNAT1 LIMK1 CUL2 PRKDC C11orf98 LRP5 MYBPC2 FASN MAP4 ICE2 CHEK1 STXBP5 PRKAG1 MAST2 RPS6KA2 NFRKB FBXO4 HSPA14 DMD UBA1 STAT5A TP53 STK38L ASS1 ACVR1 TNK1 TP73 HECTD3 NR3C2 SLC19A1 CDC37 LIMK2 CAMK1D XPO1 EML4 IGF1R TAOK3 AIP AMFR RPS4X GRPEL1 UHRF1 KCNQ2 RHOB TFRC MDM2 NEK7 PCGF6 IARS2 KAT8 ANXA2 ZNF207 CNN2 STK3 SIL1 GRK6 MTHFD1 SH3RF1 FBXO22 WRNIP1 CDKN2A RNF11 RPS6KA1 RAF1 KLHL14 GPX4 OPLAH DESI1 IRAK1 MAP3K7 SREBF2 PRKAA2 KLHL5 RPL5 RPS6KB1 ANAPC2 PIN4 CAMK2D GABARAP LAMP2 NHERF2 VPS18 BIRC2 FER CPD SMYD2 IREB2 HAX1 FBXL12 BID GSK3B TEAD1 RCAN3 RGS3 TXN SIRT2 RYR3 STK11 SRPK2 CXXC1 GUCY1A1 RPS6KA6 GSK3A AAR2 FBXW11 BECN1 HNRNPA1 HSPB1 VIM DCK PKM PRKCE CAMK2A EIF2B5 SOAT1 SLC6A15 EPRS1 TSG101 HTT RNF40 DNMT1 WASL CAMKK1 EIF3H MAPK3 FBXO3 THOP1 KCTD5 ABL1 PRKACB KEAP1 TRAF3IP2 KLHL26 RIPK1 ESPL1 DAPK3 NBN MLLT1 MAP3K11 FLRT3 EIF2AK1 NTPCR MRE11 PITX1 P2RX6 C1QBP NCSTN MAX POLR2A CAMK2B MARVELD2 THAP4 HERC6 NFKBIB BRAT1 IKBKE CHORDC1 DLGAP5 ACTG1 PPAN EPHA2 CUL3 FRK TRIM32 TPMT CASP8 FAM162A PARK7 NEK1 KCNQ5 PRKCI SGF29 ITGA6 SETDB1 IL18 RPS6KA5 DYRK1A CLCC1 MAP2K5 NFKB1 ITPR3 PRKCH RAC1 NPM3 CAPZB MTOR CAMKMT CDK3 MAP1B CDC23 NFKBIE DLST HCFC1 EPHB1 ATF2 MAP3K6 GBP1 CUL4B PCGF2 RIPK2 RNF10 PTGS2 RPAP3 FLCN ZNF706 WNK3 RGS10 LRSAM1 TRIM4 ALDOA PMVK HCFC2 SDF2 PCF11 MET BCL10 PTK6 TAF10 SKP2 RUVBL1 FYCO1 IKBKG DZIP3 FN1 EEF1A2 CYP27A1 ILK NCKAP1 MAT2B LRP1 NR2C2 ZMYM4 PSMD1 TNK2 CDK6 NUDC ALG9 DDR1 TAB3 CHAMP1 TBXAS1 VMA22 MSN SPTAN1 ACSL4 IDI1 PTPN21 LNPK OGT HIP1R PRKD1 GABARAPL1 KLHL36 PRPF8 FHIT GTF2E2 TSC1 VPS41 KPNB1 CEBPB SREBF1 PPID TRIM56 TSSC4 TRAF2 GNB2 FBXL20 TBK1 GATM DTX4 RPLP0 RAB3IP CSF1 PASK PIH1D1 FNIP1 TICAM1 MAP4K4 SLC6A11 TYK2 APOBEC3C STING1 MORF4L2 NDRG1 CAPN1 ARAF SNCA MKRN2 FBXL18 TRIAP1

Column: mmc14.xls-NDNB1_all-Unnamed_28
Genes (194): DDX24 FLT1 FBXL2 CHEK1 FBXW7 EGFR PSAT1 ANLN UNC45B NFAT5 CTNNAL1 ANKMY2 FOXD4L6 SPSB1 FER MAPK7 SLC6A4 TRIM2 GNG2 CAMKMT ADRA2C EIF2AK2 SLC1A2 CDK7 NOX3 NEK9 CAMKV GTF2IRD2 GRK7 STK11 CHUK SP1 GBP1 LMNA BCL2 NMNAT2 SPSB3 MAP3K2 DMRTA1 POGK KLHL1 MAP4K4 SLC12A3 TSG101 RSPH6A PUS7 TAB3 NOX1 TRIM49 CDK14 CDK9 CEBPE PARK7 BLM GABARAPL2 CAMK2D ROR2 AXL BRCA2 ERBB3 NOX5 CHORDC1 BLK PREB ZBTB20 NFKBIE FOXP2 FBXW5 LRSAM1 FBXO10 PRPF8 OGT PASK CLU FANCA INSR MAST2 STING1 CDK18 HERC6 KDM4B MINK1 MAPK4 RIPK1 MAP2K1 PPARD UHRF1 DNAJC7 HSPH1 NTRK1 CDK5R1 FNIP1 ANAPC2 FNIP2 TYRO3 NTRK2 LTBP1 ITGB2 FLT4 DMPK PPAT MAP2K5 KLHL10 PRKDC ERBB4 BRD4 IDH1 AURKB GRK4 HDAC6 TOMM34 HERC4 RAPSN CEBPB LRP1 GRK6 RNGTT LY96 TIMP2 MAPK6 PFAS CDK11B LGALS3BP FBXO38 AREL1 INSRR SIRT2 CAMK2G MAPT STYK1 PTK2B MAP3K6 KCTD8 MYC FBXL8 PTK6 TAB2 RSPH3 THAP4 STK32B STARD13 IRS2 CAMK2A PINK1 FBXO40 EPHA2 ACTG1 CDK6 ZC3H7B STIP1 HIF3A PRKD2 DDR1 CXXC1 ESR1 PLK3 SPTAN1 SNCA ZBTB17 DNMT1 CDC37 CCDC117 NTRK3 NUFIP1 STAT2 MYG1 HSPB1 AURKC MET SKP2 BIRC3 ARAF CD38 GRK2 RIPK3 IL1B PRDM1 CDK15 MDH1 HTT FBXL18 TRIM17 PRKD3 PRKG2 PI4K2A TBK1 FES FBXO4 SIRT1 HMGA1 IGF1R UNC45A NFIC BRCA1

Column: mmc14.xls-NDNB1_all-Unnamed_32
Genes (88): NPR2 WNK4 RPLP0 ERBB2 AMHR2 ACVR2B RNF19B TYK2 MAP3K15 EEF1A2 HERC4 FAM162A NUAK2 EPHB6 PRKCA RIPK1 PRKCI KCNS3 ANAPC2 SH3RF2 ATF3 MAST2 ACVRL1 HSPB1 TGFBR1 RPS6KA1 CNN2 CD38 RNF10 CDK5R1 PCGF6 ASL TSG101 PRKCQ PIH1D1 LCK MAP3K11 TXN NUP62 ISX KAT8 HSPH1 TAF10 MAX FHIT PCGF1 TNK1 CD80 PLCG2 MAP3K12 TSC2 ROR2 LDHA ACTG1 GTF2E2 ACVR1C CD79A FBXO3 TPMT PRKCH SYK NFIC ACVR1B ANKMY2 BRAF CAMK4 FER HBB TNK2 NOTCH1 FBXW11 HBG1 STIP1 MAP3K14 PTK2B CAMK2D IRF2 PIK3AP1 TEAD2 BMPR1A BPIFB4 NR2C2 PRKCB LMTK3 TBK1 PTGIS WWP1 HERC6

Column: mmc14.xls-NDNB1_all-How_many_of_the_737_previously_reported_HSP90AB1_interactors_were_found_in_the_IPA_results_1
Genes (326): RSPH3 GPN1 CAMK2B PRKD1 FBXW7 CTNNAL1 KCTD8 FBXL13 SIRT1 PRKD2 CDK15 EIF4EBP1 NTRK1 EEF2 STIP1 PRKX MAP2K1 AARS1 TESK2 FOXD4L6 HSPH1 ULK1 CPEB1 CD38 IRS2 IL1B MAPT FLT4 DNMT1 ZBTB20 RNGTT TAB2 DDX24 KLHL34 BPIFB4 KLHL38 THAP4 UNC45A LTBP1 PRPF19 SKP2 MERTK KCNG1 RIPK3 AARSD1 WNK4 NFAT5 GRK2 CDC37 NTRK2 NTRK3 RIPK1 KCNH2 GRK4 BTRC KAT5 PPAT NEK8 STK11 PINK1 GLB1 ARAF BCL2 HP1BP3 FGFR1 CHORDC1 ITGAL ACSL4 KDM4B AIP FBXO40 RPS6KB1 BLK TRIM2 TAF10 SREBF1 PREB FBXL12 CARM1 MAP3K2 CAMKK2 AURKC SLC12A3 LRSAM1 HMGCR HIF3A HECTD3 CAPN1 CNR2 PFAS GABARAPL1 TRIM17 CILK1 FGFR3 PARK7 ANP32D NFIC HSPB1 SH3RF2 KBTBD4 CAMKV NFKBIB MAST2 MAPK14 TRIM49 KLHL36 HERC4 TBK1 MET PUS7 TSC2 MAP3K5 BIRC3 NHLRC1 DET1 TNK2 LGALS3BP SETDB1 PRKDC ZBED4 FASTK MAPK15 ARMC5 GRK6 IARS2 PTK2B STING1 ZBTB7A LY96 DNAJC7 CDK9 CAMK2A STK32B FBXO10 MAP3K8 HNF4A MAP2K5 AREL1 MYG1 DCLK2 LRP1 HDAC6 PI4K2A BSG CAMK2D NFKBIE OGT CUL4A PRKACB FGFR4 PASK AXL RAC1 VPS18 FBXL8 INSRR MDH1 NR1I2 PPARD MYC MAP3K6 AURKB PRPF8 BRCA2 HERC6 KLHL32 IDH1 KLHL14 NUFIP1 TYRO3 SREBF2 RANBP9 FHIT ZC3H7B KHDRBS2 FOXP2 TIE1 CDK5R1 CAMKMT FNIP2 CDK6 PRKD3 NWD1 NOX5 CDC37L1 STARD13 GBP1 FLT1 PRDM1 ANAPC2 NOX3 NUP62 TSG101 NR1D1 BLM PTK2 FBXO4 TIMP2 PLK3 SPSB1 STAT2 INSR ERBB3 CHEK1 NBN HMGA1 UHRF1 MAP4K4 FER FBXL2 EPAS1 FBXL14 CEBPE CHUK FANCA IGF1R TGFBR1 RSPH6A GNAI2 DMRTA1 IDO1 PRKAA1 SIRT2 SP1 ISX FNIP1 PRKCQ NMNAT2 AKT2 MAPK4 POGK MINK1 FES ERBB4 GREB1 EGFR UNC45B CAMK2G FBXO38 SNRNP200 SPTAN1 GTF2IRD2 DDR1 CDK2 GRK7 NR2C2 CEBPB NOX1 TAB3 MAPK7 PTK6 FASN EIF2AK2 STYK1 GNG2 OPRM1 SNCA MEPCE PRKG2 CDK4 KCNA6 MAP3K9 RPS6KA2 ADRA2C SLC6A4 SLC1A2 CCDC117 TRIM32 RAPSN KLHL10 ITPR3 KLHL15 LMNA GBA1 PRKCI FBXL18 ITGB2 KLHL26 BID HBA1 BRCA1 CDK18 ERBB2 KLHL1 CDK14 TOMM34 EPHA2 ACTG1 HTT STK38 TYK2 ANKMY2 KCNA5 TAB1 CLK3 HSPA9 ZBTB17 ILK TRIM10 CDK11B DAPK3 GABARAPL2 ESR1 CXXC1 BRD4 AIPL1 MAPK6 KLHL29 RPS6KA6 ASB4 CDK7 YWHAB ROR2 ANLN ALPK1 PSAT1 TESK1 DMPK FBXL3 NEK9 FYN TH FBXW5 CLU TSC1 SPSB3

Column: mmc14.xls-NDNB1_all-Unnamed_45
Genes (185): VPS41 LMTK3 ACVR2B PGK1 ACVR1C ZMYND10 JAK1 ANLN MAST2 HERC6 PIM2 HNRNPA1 ACVRL1 LARP4B ISX EPHB6 SDF2 MAPK4 MUSK MAP3K11 TFDP3 BPIFB4 PCGF1 PLCG2 CDC37L1 DNAJC7 FBXL2 RAB3A FBXO17 RAC1 ANKMY2 PRKCI ZNF74 ANAPC2 PTK2B VPS18 PRKCQ KAT8 PCGF6 EGFR ATF3 WASL CAMK2D FER TFRC PRKCA CHUK PRKCH FBXO3 HBB CTNNAL1 NUAK2 TTN WNK4 HCK LDHA INSRR KCNS3 MAPK7 NR2C2 RPS6KA1 PTGIS CNN2 NOTCH1 PIH1D1 BLM GTF2E2 NUP62 FBXW11 ASL SH3RF2 LAMP2 CAMK1G TCP1 FKBPL KLHL1 PTK2 FHIT GRK4 FBH1 TNK1 RNF19B CD80 HSPA9 TGFBR1 PARK7 BRD4 MAX PRKCB PIM3 TAB1 ZC3H7B CAMK4 ACTG1 LYN NWD1 FGFR1 PINK1 FLCN TBXAS1 PRKACB LIMK1 THRA MAP3K8 MAP4K4 WWP1 STIP1 NFIC NEK9 MAP4K1 FAM162A MAPK6 CDK6 TNK2 GSK3A NPR2 EEF2 EEF1A2 MAP3K12 PIK3AP1 HSPB1 HERC4 RNF10 TAB3 NFKBIE GAN FBXO9 BMPR1A TSG101 AMHR2 CD38 CD79A HSF2 ACVR1B APOBEC3C TEAD2 IDH1 ERBB2 TBK1 TSC2 MAP3K14 RNGTT MAP4K2 TAF10 MAP3K1 TRIM2 MAP3K15 ASB4 TIMP2 LCK BRAF HBG1 BRCA2 HMGA1 HSPH1 ROR2 FBXL18 AKT2 CDK5R1 APOBEC3G KLHL10 CAMK2G GTF2IRD2 NFKBIB RIPK1 STK33 BSG TPMT TYK2 TXN MAP3K9 DUOX2 BRCA1 RPLP0 ITK INSR IRF2 ASS1 CDK2 NFAT5 MAP4 SYK TARDBP STYK1 TH

Column: mmc14.xls-NDNB1_all-Unnamed_49
Genes (9): CEBPB FAM162A NFIC GTF2E2 IRF3 ALK HERC4 CEBPE GRK4

Column: mmc14.xls-NDNB1_0_05-Unnamed_40
Genes (452): MAPK12 MST1R MAP3K2 CAMK1D LATS1 TNIK BUB1B CASK FCSK CHUK HK1 IP6K1 VRK1 FN3K PRKAR2A MAP3K1 PFKFB4 EFNB3 PRKAB2 MAST3 COASY CDK3 DDR2 CDK7 STK33 STK26 PKN2 ROCK1 TNK1 ULK3 PANK3 PIK3CD PRKCH BCKDK PKM CDC42BPB SIK3 BRD2 PRKAR1B CDK6 DDR1 SMG1 DCK PIK3C2G RIPK2 TWF1 CKS2 ITPK1 PRKAA1 PRKCA STK24 MAP4K3 MAP4K5 UCK2 PALS1 ABL1 EPHA1 CAMK1 EPHA2 RIOK1 MAST4 BRAF TEC INSR CDK9 MAP4K2 PRKAA2 LIMK1 CSNK1A1 GSK3A DCAF1 CDK13 DLG2 NRBP2 AK2 PCK2 MAP2K7 CHEK2 RPS6KA1 PRKX CDK12 SRP72 PIK3C3 PRKACA ADPGK CNKSR3 AURKB NEK6 ARAF EPHB3 FXN MASTL TLK2 WNK3 SRPK2 HSPB8 PAK3 PRKAR2B RPS6KA4 CAMKK1 OXSR1 CDK1 AK1 CDC7 PHKG1 SCYL3 MKNK2 CMPK2 PHKA1 PKLR PRKACG MAP3K11 NOL9 MAP2K4 MAP3K6 SIK2 TP53RK CSNK2A1 HK3 EPHA5 PRKAB1 STK32C CERT1 AK6 PRKAG2 PRKCE STK38 TWF2 MAPK8 MLKL PTK2B MAGI3 PHKA2 PAK4 DGKH PKMYT1 STK36 RPS6KA3 TK2 RIOK3 EFNB2 NME1 PNKP RIPK4 NME3 TK1 FER EXOSC10 RAF1 NME7 PASK PAK1 EIF2AK4 CHEK1 ERBB3 PI4KA RPS6KA6 PI4K2A PTK6 PANK1 MAPK9 CHKA CDK2 PIK3CA CSNK2A2 PRKCI MYLK DAPK3 PHKG2 CAB39L MINK1 MAP3K21 NRBP1 CAMK2D STK4 NME2 UCKL1 GK MAPK1 LMTK2 STK17B COQ8A DYRK1A STK3 PRKCD XYLB PDK2 TGFBR2 ULK1 EIF2AK1 CSK RPS6KB2 MAP2K3 CDKL3 PIP4K2B DOK1 MAP3K3 ITPKB CSNK1E MAP3K20 CDK17 NCK1 CLP1 PBK TTN CRKL PRKAR1A PRKCZ DGKQ PRKD3 PAK6 OXSM TRMT2A ACVR1 DLG3 NMRK1 ETNK1 PRKD1 PIK3CB CDKN1A PLK1 CDK8 PIK3R4 STK17A STK11 PIP4K2A JAK1 GAK CDK4 PDK3 IPMK STRADA PRKACB UHMK1 ERBB2 CDC42BPA MAPKAPK3 EGFR STK38L MAP3K7 MAP2K6 IKBKB CDC42BPG RPS6KA5 PANK2 EPHB1 CIT NEK3 MAPKAPK2 IKBKE MPP1 ADCK1 NDRG1 AK3 LYN MAPKAPK5 JAK2 TYK2 MAP2K2 PFKM MAP4K4 TNK2 SLK PMVK SRPK1 PIKFYVE CSNK1D TLK1 PXK TBCK PDPK1 CCT2 CLK3 IRAK4 MAPK13 EPHB2 BUB1 MKNK1 CDK18 CHKB FN3KRP NCK2 PRKD2 AKT3 PIP5K1A CAMK4 WNK1 PI4KB TAOK3 ABL2 NEK9 BMP2K PDXK MAST2 MARK3 RIPK1 ADCK5 BCR ROCK2 AURKA PACSIN1 FRK NEK1 SRMS PIK3R2 MAP2K1 HK2 PFKL PIK3C2B MTOR CDK5 PTK7 MAP3K4 PANK4 CAMK2G HUS1 NRP2 PFKP KSR1 CAMKK2 GUK1 IKBKG NUCKS1 NADK PODXL PRPS2 MVK STK25 ROR1 PI4K2B RIOK2 PIP5K1C GRK6 PALS2 STC1 AAK1 BMPR2 MARK4 ALDH18A1 AK5 DGKA AKT2 TAOK1 TKFC ILK NUAK1 CLK2 THNSL1 PTK2 ATRIP PHKB BRD4 TTK YES1 TGFBR1 CSNK2B HKDC1 PRP4K SRC CDK16 AKT1 RPS6KA2 PDK1 PRAG1 PRPS1 MAPK14 GALK2 CAMK2A DTYMK GRK2 EIF2AK3 VRK2 RPS6KB1 SCYL1 BMPR1A PKN1 TJP2 NADK2 TGFBR3 NAGK AGK UCK1 CRIM1 COQ8B RBKS MAPK10 LRRK1 MAP3K5 CKS1B SHPK DGKE TBK1 ADK GOLGA5 MET MAP2K5 LIMK2 PPIP5K2 RPS6KC1 ATR DGKZ CKB CAMK2B CMPK1 TRIO SNRK DGUOK PIK3R1 EPHA4 AK4 CSNK1G3 PGK1 STK10 IRAK1 CCND3 CDK19 CSNK1G2 NEK4 MELK MARK2 GALK1 MAPK3 PAK2 TMEM134 FGFR1 STK39 NME6 BRD3 ITPKC PGK2 CCNK PRKDC EPHB4 CDK11B EIF2AK2 PKN3 PRKAG1 BAIAP2 AXL PIK3C2A GSK3B EEF2K WHR1 RFK GNE PIP4K2C NEK7 ATM CPNE3 VRK3 POMK TAOK2

Column: mmc14.xls-NDNB1_0_05-Unnamed_56
Genes (19): TYK2 PRKCI AURKB MAP4K4 PASK PTK6 MAP2K5 EGFR BRAF CDK6 ERBB2 MINK1 FER RIPK1 TNK1 RPS6KA1 CHEK1 TBK1 TGFBR1

Column: mmc14.xls-NDNB1_0_05-Unnamed_57
Genes (33): RFK TBCK ATR CCNK PLK1 DLG2 COQ8B PRKACA LRRK1 PXK CDK1 CDK5 CKS1B ATRIP RIPK2 NOL9 LMTK2 PIK3CA MLKL ROR1 ACVR1 THNSL1 RPS6KB2 CSNK1G2 CKS2 MAP2K4 TK1 TWF2 PKMYT1 BCKDK DGKE MASTL BMPR2

Column: mmc14.xls-NDNB1_0_05-Unnamed_58
Genes (23): CDKN1A PRKCH NADK TNK2 PRKCA NUAK1 PDK2 STRADA CAMK2D WNK3 EPHB4 PTK2B DGUOK MAP3K11 MAST2 NRP2 PDK3 BMPR1A CHKB PRKAR1A CAMK4 ITPKC TNIK

Column: mmc14.xls-NDNB1_0_05-Unnamed_59
Genes (88): CIT ATM DCAF1 WNK1 PBK EIF2AK3 CDK12 PIK3CD CHUK STK10 ARAF NEK3 GRK6 BUB1B STK11 NME6 INSR MAPK3 AAK1 PIK3C2G STK4 MAP4K3 MST1R RIPK4 CDC42BPB CDK7 GNE TTK DLG3 PRKD2 ROCK1 STK25 NEK9 MAP2K1 PRKD3 DDR1 CDK9 ERBB3 PIK3R2 MAP3K2 RPS6KA4 PI4K2B VRK3 AURKA PI4KA PRKAR1B RIOK2 EIF2AK2 BUB1 RIOK1 CDK17 CAMK2G ROCK2 EPHA2 CDK13 AGK CDC42BPG VRK2 UCK2 MET CDK11B PANK4 BRD4 PI4K2A PTK7 MAP4K5 MAP2K6 PRKDC AXL PIK3C2A STK3 CASK CAMK2A GRK2 MELK PCK2 PANK1 GOLGA5 MAPKAPK2 IRAK4 MAP2K3 PIP4K2B MAP3K6 PFKFB4 RIOK3 AK6 MAST4 CDK18

Column: mmc14.xls-NDNB1_0_05-Unnamed_62
Genes (41): CHKB GNE PIK3CA TK1 PIK3C2A PI4K2A PANK4 DGKE PIK3CD DLG2 ITPKC PRKAR1A DCAF1 CKS2 NOL9 PIK3R2 PANK1 GOLGA5 PI4KA AK6 DLG3 NRP2 AGK PI4K2B DGUOK THNSL1 NADK CKS1B TWF2 ATRIP PCK2 CDKN1A UCK2 CCNK PIP4K2B PIK3C2G COQ8B NME6 RFK PFKFB4 PRKAR1B
